Paper: PMC8450129 (part 1 of 3)
Source: Rummagene, which extracts columns of genes from supplementary tables. Genes are given as human symbols even where the study used another organism, and not in the table's order.

Column: CPR-54-e13098-s007.xlsx-1_OA和KS病人spg差异基因对比_0_5f_原始-Table_S2_DEGs_between_OA_and_NOA_spermatognial
Caption: Table S1 and down‐regulated genes in NOA spermatogonia (n = 380, Figure S1A, Table **S2**)  Table S2  Click here for additional data file
Genes (604): ACRBP, ACSBG2, ACTB, ACTL7A, ACTL9, ACTRT2, ADAD1, ADIRF, ADSS2, AKAP12, AKAP19, AKAP3, AKAP4, AKIRIN1, ALDH1A1, ALKBH7, ALOX5, ALOX5AP, ANKRD11, ANKRD28, ANKRD7, ANXA1, APH1B, APLP2, APOE, AQP5, ARHGAP18, ARHGAP5, ARHGDIB, ARL4A, ARL6IP5, ARPC1B, ATAD1, ATAD2, ATP2B1, ATP5MC2, ATP5ME, ATP5MG, ATP5MK, AURKAIP1, B2M, BAG5, BEX3, BEX4, BOD1L2, BPIFA3, BRD2, BRDT, BRI3, BST2, BTG1, BTG2, BTK, BZW1, C10orf53, C10orf62, C11orf71, C16orf82, C20orf141, C20orf144, CABS1, CABYR, CALB2, CALR, CAPG, CAPRIN1, CAPZA3, CARHSP1, CATSPERZ, CAVIN2, CCDC110, CCDC136, CCDC169, CCDC70, CCDC88A, CCDC91, CCL2, CCNY, CCSER2, CCT2, CD37, CD44, CD63, CD69, CD74, CD83, CD9, CD99, CDKN3, CELF1, CENPF, CEP112, CEP170, CEP350, CEP85L, CERT1, CETN1, CFAP210, CFAP276, CFAP36, CFAP53, CFAP97D1, CHCT1, CIBAR1, CITED2, CKAP5, CLGN, CLIC1, CLOCK, CLPB, CLPTM1L, CLSPN, CLU, CLXN, CMA1, CMTM2, CNOT1, CNTRL, COMMD6, COPRS, COX7C, COX8A, COXFA4, CPA3, CRISP2, CSNK1G2, CSNK2A2, CSTB, CTCFL, CTSG, CUL3, CUTA, CXCR4, CYBA, CYLC2, DBF4, DBI, DCN, DCUN1D1, DDAH2, DDIT4, DDX4, DDX42, DHRS7, DHX36, DKKL1, DMRTB1, DNAJA4, DNAJB8, DNAJC21, DNAJC5B, DUSP1, DUSP6, DYNLL2, DYNLRB2, DZIP3, EEF1A1, EEF1D, EEF1G, EGR1, EGR3, EHD1, EIF3E, EIF3K, EIF4A1, EIF4G3, ELAVL2, ELF1, EMP3, ERICH2, FAM120B, FAM209A, FAM209B, FAM229A, FAM229B, FAM81B, FAU, FBXW5, FCER1A, FCER1G, FEM1B, FHL5, FOS, FOSB, FTH1, FTL, FXYD5, GABARAP, GADD45B, GAGE12H, GAGE13, GAGE2A, GANAB, GAPDHS, GARIN1B, GARIN5A, GATA2, GATAD2A, GGA1, GIGYF2, GKAP1, GLG1, GMFG, GNAS, GNB1, GOLGA4, GPBP1, GPR65, GPX4, GSG1, GSTA1, GSTM3, GTSF1L, H1-1, H1-3, H1-7, H2AC1, H2AJ, H3-3B, HDC, HDLBP, HECTD1, HEMGN, HERC5, HERPUD1, HES1, HLA-A, HLA-B, HLA-C, HLA-DPB1, HLA-DRA, HLA-DRB1, HLA-E, HMGB4, HNRNPA0, HNRNPA1, HNRNPD, HNRNPU, HNRNPUL1, HPGD, HPGDS, HSP90AA1, HSPA4, HSPH1, HUWE1, HYOU1, ID2, IER2, IFI6, IFITM2, IFITM3, IFT57, IGF2BP1, IGFBP2, IGFBP7, INSL3, IQCF1, IQCF2, IQCF3, IQCF5, IRGC, ITGA6, ITM2A, ITM2B, ITM2C, IZUMO4, JUN, JUNB, KDM1A, KDM5A, KDM5B, KHDRBS3, KHSRP, KIF1B, KIF5B, KIFAP3, KLF6, KMT2B, KNL1, KPNB1, KRTCAP2, LAPTM4A, LAPTM5, LAT, LCA5L, LDHC, LELP1, LEMD1, LGALS1, LGALS3, LMNA, LRWD1, LTC4S, LYPLA1, MAN1A2, MAOB, MAP4, MAP4K4, MAPKAP1, MATR3, MCRIP1, MDN1, MEIOC, MFF, MIF, MISFA, MKRN2, MLF1, MORN2, MPC2, MRGBP, MS4A2, MS4A6E, MT-CO1, MT-ND2, MT1X, MT2A, MTPN, MYL6, MYO9A, NASP, NDUFA1, NDUFB1, NDUFS5, NFATC2IP, NFKBIA, NFKBIZ, NIPBL, NPC2, NR4A1, NR4A2, NR6A1, NUCLEOLIN, NUP58, NUPR2, OAZ3, OBSL1, ODF1, ODF2, PAWR, PCM1, PCNT, PCP2, PCYT2, PDXK, PEBP1, PFDN5, PFN1, PGK2, PGP, PHF13, PHF7, PIWIL2, PLAAT1, PLAUR, POLR2A, PPDPF, PPFIA1, PPM1G, PPP1R15A, PPP3CB, PRDX2, PRDX6, PRH1, PRKAR2A, PRKDC, PRM1, PRM2, PRNP, PROCA1, PRPF8, PRR13, PRSS21, PSME1, PSMF1, PTGDS, PTGS2, PTMA, PTPA, PYCARD, RAB14, RAC2, RACK1, RALGPS2, RANBP9, RANGAP1, RASSF8, RB1CC1, RBM26, RETREG2, RGMA, RGS1, RGS10, RGS13, RGS2, RHEX, RHOH, RIF1, RNF141, RNF151, RNF216, ROPN1, ROPN1B, ROPN1L, RPL10, RPL10A, RPL11, RPL12, RPL13, RPL13A, RPL14, RPL15, RPL17, RPL18A, RPL19, RPL21, RPL22, RPL23, RPL23A, RPL24, RPL26, RPL27, RPL27A, RPL28, RPL29, RPL3, RPL30, RPL31, RPL32, RPL34, RPL35, RPL35A, RPL36, RPL36A, RPL36AL, RPL37, RPL37A, RPL38, RPL39, RPL4, RPL41, RPL5, RPL6, RPL7, RPL8, RPL9, RPLP1, RPLP2, RPS10, RPS13, RPS14, RPS15, RPS15A, RPS17, RPS18, RPS20, RPS21, RPS23, RPS24, RPS25, RPS26, RPS27, RPS27A, RPS27L, RPS28, RPS29, RPS3, RPS3A, RPS4X, RPS4Y1, RPS6, RPS8, RPS9, RYK, S100A11, S100A4, S100A6, SAMD4A, SAMSN1, SAT1, SBNO1, SCML1, SDCBP, SELENOK, SELENOP, SERPINB1, SFPQ, SGK1, SH3BGRL, SH3BGRL3, SH3RF2, SLC18A2, SLC25A6, SLK, SMARCA5, SMARCC1, SMC1B, SMC3, SMCHD1, SMCP, SMIM47, SMKR1, SPA17, SPACA3, SPACA7, SPACA9, SPATA19, SPATA3, SPATA4, SPATA6, SPATA7, SPATS1, SPEN, SPINK2, SPMIP5, SPMIP6, SPTAN1, SRGN, SRP54, SRPK2, SRRM2, SRSF9, SSX2IP, STK31, STT3B, SUGP2, SUPT5H, SUZ12, TAF10, TAGLN2, TCP10L, TCP11, TDRD1, TDRD6, TEX15, TEX19, TEX26, TEX35, TEX38, TIMD4, TIMP1, TIMP3, TJP1, TMCO2, TMCO5A, TMEM256, TMSB10, TMSB4X, TNF, TNFSF10, TNP1, TOMM7, TOP2A, TPD52L3, TPGS2, TPI1, TPP2, TPPP2, TPR, TPSAB1, TPSB2, TPT1, TRAPPC1, TRIM28, TRIM36, TRIP12, TSACC, TSC22D3, TSPAN16, TSPO, TSSK2, TSSK6, TTC3, TUBA1A, TXN, TYROBP, UBE2N, UBE2S, UBL4B, UBN1, UBN2, UBQLN3, URI1, USP1, USP7, VAMP8, VCF1, VCX3B, VIM, VWA5A, WASF1, WIPI2, XPO1, XRCC5, YBX2, YBX3, YPEL1, ZBTB35, ZCCHC2, ZFAND3, ZFP36, ZFP36L2, ZFP91, ZPBP

Column: CPR-54-e13098-s004.xlsx-Table_S3_Testis_enriched_genes-Table_S3_Testis_enriched_genes_from_HPA_dataset
Caption: or specific genes from HPA dataset (The Human Protein Atlas, n = 2274, Table **S3**)  Table S3  Click here for additional data file
Genes (2161): AANAT, AARD, ABCC12, ABCG4, ABHD1, ACCSL, ACKR5, ACP4, ACR, ACRBP, ACRV1, ACSBG2, ACSL6, ACSM4, ACTL10, ACTL7A, ACTL7B, ACTL8, ACTL9, ACTRT1, ACTRT2, ACTRT3, ADAD1, ADAD2, ADAM18, ADAM2, ADAM20, ADAM21, ADAM29, ADAM30, ADAM32, ADAMTS20, ADCY10, ADGB, ADIG, AGBL2, AGBL5, AHRR, AJM1, AK8, AKAP1, AKAP14, AKAP19, AKAP3, AKAP4, AKNAD1, AKR1E2, ALLC, ALMS1, AMH, AMHR2, AMN1, ANHX, ANKAR, ANKEF1, ANKMY1, ANKRD18A, ANKRD18B, ANKRD20A1, ANKRD30A, ANKRD30B, ANKRD30BL, ANKRD31, ANKRD42, ANKRD45, ANKRD53, ANKRD55, ANKRD60, ANKRD61, ANKRD62, ANKRD7, ANO2, ANTXRL, APH1B, APOBEC4, APOL5, AQP5, ARGFX, ARHGAP28, ARHGAP39, ARL13A, ARL4A, ARL9, ARMC12, ARMC2, ARMC3, ARMH1, ARMH2, ARMS2, ARRDC5, ART3, ART5, ASB17, ASB9, ASF1B, ASPNAT, ASRGL1, ASZ1, ATF7IP2, ATP1A4, ATP23, ATP6V1E2, ATP8A2, ATP8B3, ATRIP, ATXN3L, AUNIP, AURKA, AURKC, AXDND1, AZIN2, BAG5, BANF2, BBIP1, BBOF1, BCL2L14, BEND2, BEND4, BHLHE23, BIRC5, BMP15, BNC1, BOD1L2, BOLL, BPIFA3, BPIFB3, BPY2, BPY2B, BPY2C, BRAP, BRCA2, BRDT, BRICD5, BRME1, BSX, BTBD16, BTBD18, BTG4, BUB1, BUB1B, C10orf120, C10orf53, C10orf62, C10orf67, C10orf90, C11orf42, C11orf65, C11orf71, C11orf91, C11orf97, C12orf42, C12orf56, C12orf60, C12orf71, C13orf42, C13orf46, C14orf39, C16orf46, C16orf78, C16orf86, C16orf90, C16orf95, C16orf96, C18orf54, C18orf63, C19orf18, C19orf67, C19orf81, C19orf84, C19orf85, C1QL4, C1QTNF9B, C1orf105, C1orf141, C1orf146, C1orf167, C1orf185, C1orf232, C1orf56, C1orf94, C20orf141, C20orf144, C20orf173, C22orf23, C22orf31, C22orf42, C2orf42, C2orf78, C2orf81, C2orf92, C3orf22, C3orf62, C4orf17, C4orf36, C4orf51, C5orf47, C5orf52, C5orf58, C6orf118, C6orf163, C6orf52, C7orf33, C7orf57, C8orf48, C8orf74, C8orf88, C8orf89, C9orf153, C9orf40, C9orf43, C9orf50, C9orf57, CABCOCO1, CABLES2, CABS1, CABYR, CACNA1B, CAGE1, CALHM3, CALR3, CAPN11, CAPZA3, CATSPER1, CATSPER2, CATSPER3, CATSPER4, CATSPERD, CATSPERE, CATSPERG, CATSPERH, CATSPERQ, CATSPERT, CATSPERZ, CAVIN3, CBLL2, CBX2, CBY2, CBY3, CC2D2B, CCDC110, CCDC112, CCDC116, CCDC121, CCDC13, CCDC136, CCDC144A, CCDC148, CCDC15, CCDC150, CCDC154, CCDC157, CCDC158, CCDC166, CCDC169, CCDC169-SOHLH2, CCDC172, CCDC175, CCDC178, CCDC179, CCDC180, CCDC181, CCDC182, CCDC183, CCDC185, CCDC187, CCDC188, CCDC192, CCDC196, CCDC197, CCDC200, CCDC27, CCDC33, CCDC34, CCDC38, CCDC40, CCDC42, CCDC54, CCDC60, CCDC62, CCDC63, CCDC7, CCDC70, CCDC73, CCDC74A, CCDC74B, CCDC83, CCDC87, CCDC88A, CCDC89, CCER1, CCHCR1, CCIN, CCNA1, CCNB2, CCNB3, CCNE2, CCT6B, CCT8L2, CD200R1L, CDC14A, CDC20, CDC20B, CDC25A, CDC25C, CDC42EP3, CDC45, CDCA2, CDCA5, CDCA8, CDKL2, CDKL3, CDKL4, CDKN3, CDRT15, CDRT15L2, CDRT4, CDX4, CDY1, CDY1B, CDY2A, CDY2B, CENPH, CENPK, CENPO, CENPS, CENPS-CORT, CENPU, CENPVL1, CENPVL2, CENPVL3, CENPW, CEP112, CEP170, CEP295NL, CEP41, CEP43, CEP55, CEP85L, CERS3, CETN1, CETN3, CFAP100, CFAP107, CFAP119, CFAP141, CFAP157, CFAP161, CFAP184, CFAP206, CFAP20DC, CFAP210, CFAP221, CFAP251, CFAP276, CFAP299, CFAP300, CFAP43, CFAP44, CFAP45, CFAP46, CFAP52, CFAP53, CFAP54, CFAP57, CFAP58, CFAP61, CFAP65, CFAP70, CFAP74, CFAP77, CFAP90, CFAP92, CFAP95, CFAP96, CFAP97D1, CFAP99, CGB2, CHCT1, CHD5, CHODL, CHRNB3, CHRNB4, CIB3, CIB4, CIBAR1, CILP2, CIMAP1A, CIMAP1C, CIMAP1D, CIMAP2, CIMIP1, CIMIP2A, CIMIP2C, CIMIP4, CIMIP6, CIMIP7, CITED1, CKS2, CLDN11, CLDN34, CLDN6, CLDND2, CLEC12B, CLEC18C, CLEC20A, CLEC9A, CLGN, CLPB, CLRN2, CLSPN, CMTM1, CMTM2, CNBD1, CNBD2, CNGA2, CNNM1, CNTD1, CNTROB, COIL, COL25A1, COX6B2, COX7B2, COX8C, COXFA4L3, CPA5, CPEB1, CPHXL, CPXCR1, CRACD, CRAT, CREM, CRISP2, CRYBA4, CRYGB, CRYGC, CSAG1, CSAG2, CSAG3, CSMD1, CSNK1A1L, CSNK2A2IP, CST8, CST9L, CSTL1, CT45A1, CT45A10, CT45A2, CT45A3, CT45A5, CT45A6, CT45A7, CT45A8, CT45A9, CT47A1, CT47A10, CT47A11, CT47A12, CT47A2, CT47A3, CT47A4, CT47A5, CT47A6, CT47A7, CT47A8, CT47A9, CT47B1, CT55, CT83, CTAG1A, CTAG1B, CTAG2, CTAGE1, CTAGE15, CTAGE6, CTAGE8, CTAGE9, CTCFL, CTXN2, CXorf49, CXorf49B, CXorf51B, CXorf58, CXorf65, CXorf66, CYB5R2, CYLC1, CYLC2, CYP26C1, CYP2F1, DAW1, DAZ1, DAZ2, DAZ3, DAZ4, DAZL, DBF4, DBX1, DCAF12L1, DCAF12L2, DCAF4L1, DCAF4L2, DCAF8L1, DCAF8L2, DCC, DCDC2C, DCLK3, DCST1, DCST2, DCUN1D1, DCX, DDI1, DDIAS, DDX20, DDX25, DDX39A, DDX4, DDX43, DDX53, DEFB119, DEFB123, DEFB124, DEPDC1, DEPDC4, DEUP1, DHH, DIAPH3, DISP3, DKKL1, DLEC1, DLGAP2, DLX6, DMBX1, DMC1, DMP1, DMRT1, DMRT3, DMRTA2, DMRTB1, DMRTC2, DNAAF1, DNAAF11, DNAAF19, DNAAF2, DNAAF3, DNAAF6, DNAAF8, DNAH10, DNAH12, DNAH14, DNAH17, DNAH2, DNAH3, DNAH8, DNAI1, DNAI2, DNAI3, DNAI4, DNAI7, DNAJB13, DNAJB7, DNAJB8, DNAJC18, DNAJC27, DNAJC5B, DNAJC5G, DNAL1, DNALI1, DND1, DNHD1, DNMT3B, DOC2A, DOT1L, DPCD, DPEP2NB, DPEP3, DPPA2, DPPA3, DPPA5, DPY19L2, DRC1, DRC10, DRC11L, DRC2, DRC5, DRC7, DRC9, DRD3, DRG1, DRICH1, DSG4, DTL, DUSP15, DUSP21, DUX4, DUXB, DXO, DYDC1, DYNLRB2, DYNLT2, DYRK3, DYRK4, EBLN1, EFCAB10, EFCAB11, EFCAB12, EFCAB3, EFCAB5, EFCAB6, EFCAB8, EFCAB9, EFHB, EID3, EIF2S3B, EIF5A2, EIF5AL1, ELAVL2, ELOA2, ELP5, EME1, ENTHD1, EPHA10, EPHA6, EPHA8, EPPIN, EPPIN-WFDC6, EQTN, ERFE, ERICH2, ERICH3, ERICH6, ERICH6B, ERLN, ESCO2, ESR2, ESX1, ETDA, ETDB, ETNK2, ETV2, EVX2, EXD1, EXO1, EXOC1L, EZHIP, FABP12, FAM133A, FAM135B, FAM153A, FAM170A, FAM170B, FAM178B, FAM181A, FAM186A, FAM186B, FAM187A, FAM187B, FAM194C, FAM209A, FAM209B, FAM216A, FAM217A, FAM220A, FAM221B, FAM227A, FAM228A, FAM229A, FAM229B, FAM236A, FAM236B, FAM236C, FAM236D, FAM237A, FAM237B, FAM24A, FAM47A, FAM47B, FAM47C, FAM53A, FAM81B, FAM9A, FAM9B, FAM9C, FANCA, FANCD2, FANCD2OS, FANCI, FANK1, FATE1, FBF1, FBXL13, FBXO15, FBXO24, FBXO25, FBXO39, FBXO43, FBXO47, FBXW10, FBXW10B, FER1L5, FEZF1, FGF4, FHAD1, FHL5, FIBCD1, FIGLA, FIMP1, FKBP6, FLACC1, FMR1NB, FNDC11, FNDC7, FNDC8, FOXD4, FOXD4L1, FOXE3, FOXM1, FOXN4, FOXR1, FOXR2, FREY1, FRG2C, FRMPD1, FSCB, FSCN3, FSD1, FSHR, FSIP1, FSIP2, FTHL17, FTMT, FUZ, G2E3, G6PD, GAB4, GABRG3, GABRR1, GAGE1, GAGE10, GAGE12B, GAGE12C, GAGE12D, GAGE12E, GAGE12F, GAGE12H, GAGE12J, GAGE13, GAGE2A, GAGE2E, GALNT8, GALNTL5, GALNTL6, GAPDHS, GARIN1A, GARIN1B, GARIN2, GARIN3, GARIN4, GARIN5A, GARIN5B, GARIN6, GBX1, GCNA, GDF9, GDPD4, GEN1, GFY, GGA1, GGN, GGTLC1, GGTLC2, GID4, GINS1, GINS2, GJA10, GJA8, GJA9, GK2, GK3, GKAP1, GLB1L, GLIPR1L1, GLIPR1L2, GLT6D1, GLUD2, GNG14, GNG2, GOLGA6A, GOLGA6B, GOLGA6C, GOLGA6D, GOLGA6L1, GOLGA6L10, GOLGA6L2, GOLGA6L22, GOLGA6L6, GOLGA6L7, GOLGA8F, GOLGA8G, GOLGA8H, GOLGA8J, GOLGA8K, GOLGA8O, GOLGA8S, GOLGA8T, GORASP2, GOT1L1, GPC2, GPC5, GPHB5, GPR135, GPR137, GPR156, GPR18, GPR19, GPR55, GRID2, GRK4, GRXCR2, GSC2, GSG1, GSG1L2, GSTA1, GSTA5, GSTM3, GSTT4, GTF2A1L, GTF2A2, GTSE1, GTSF1, GTSF1L, GUCA1A, H1-1, H1-6, H1-7, H1-8, H2AB1, H2AB3, H2AC1, H2AJ, H2AP, H2BC1, H2BW1, H2BW2, H3-4, H3-5, H3C1, H3C6, H3Y1, HASPIN, HBZ, HCN4, HDGFL1, HDGFL2, HEATR4, HEATR9, HEMGN, HENMT1, HERC5, HFM1, HHIPL2, HIGD2B, HIPK4, HJURP, HMGA2, HMGB4, HMGN5, HMHB1, HMMR, HORMAD1, HORMAD2, HOXB1, HROB, HSD17B3, HSF2BP, HSF5, HSFX2, HSFX3, HSFX4, HSFY1, HSFY2, HSPA1L, HSPA4L, HSPB9, HTR7, HUS1B, HYAL3, HYDIN, HYLS1, IFI27L1, IFNL2, IFNL3, IFT122, IFT140, IFT22, IFT70A, IFT88, IGF2BP1, IGLL1, IGLON5, IGSF11, IHO1, IL13, IL13RA2, IL23A, IL25, IL31, IL4I1, IL5, ILDR2, INCA1, INHA, INO80C, INSL3, INSL6, INSM2, IPO4, IQANK1, IQCC, IQCF1, IQCF2, IQCF3, IQCF5, IQCF6, IQCH, IQCM, IQCN, IQUB, IRGC, ISG20L2, ISLR2, ISYNA1, ITPRIPL1, IZUMO1, IZUMO2, IZUMO3, IZUMO4, JHY, JPT1, KASH5, KATNAL2, KCNA10, KCNK13, KCNK18, KCNU1, KCTD19, KDM4D, KDM5B, KEL, KHDC1L, KHDC3L, KHDRBS3, KIAA1210, KIF15, KIF17, KIF18A, KIF20A, KIF23, KIF24, KIF27, KIF2B, KIF2C, KIF4B, KIF6, KIF9, KLF17, KLF18, KLHDC9, KLHL10, KLHL35, KNCN, KNL1, KNSTRN, KPNA2, KPNA5, KRABD1, KRT26, KRT72, KRT86, KRTAP12-4, KRTAP19-8, KRTAP20-1, KRTAP20-4, KRTAP21-1, KRTAP21-2, KRTAP5-7, KRTAP5-8, KRTAP5-9, LACTBL1, LAMA1, LAMC3, LARGE1, LBHD2, LCA5L, LCNL1, LDHAL6A, LDHAL6B, LDHC, LEKR1, LELP1, LEMD1, LETM2, LHCGR, LHX5, LHX9, LIAT1, LIN28A, LIPJ, LKAAEAR1, LMNTD1, LNP1, LOXHD1, LPAR2, LPAR6, LRGUK, LRIT1, LRP2BP, LRP8, LRR1, LRRC18, LRRC27, LRRC34, LRRC36, LRRC37A, LRRC37A2, LRRC3B, LRRC3C, LRRC46, LRRC52, LRRC56, LRRC69, LRRC71, LRRC72, LRRC73, LRRC74A, LRRC9, LRRCC1, LRRD1, LRRIQ1, LRRIQ3, LRRIQ4, LRTM3, LRTOMT, LRWD1, LUZP4, LY6G6F-LY6G6D, LY6K, LYAR, LYG2, LYLDT1, LYPD4, LYZL1, LYZL2, LYZL4, LYZL6, M1AP, MAEL, MAGEA1, MAGEA11, MAGEA12, MAGEA2, MAGEA2B, MAGEA3, MAGEA4, MAGEA6, MAGEA9, MAGEA9B, MAGEB1, MAGEB10, MAGEB16, MAGEB17, MAGEB18, MAGEB2, MAGEB3, MAGEB4, MAGEB5, MAGEB6, MAGEB6B, MAGEC1, MAGEC2, MAGEC3, MAJIN, MAK, MANSC4, MBD3L1, MBD3L2, MBD3L2B, MBD3L3, MBD3L4, MBD3L5, MCF2, MCHR2, MCMDC2, MDGA2, MDH1B, MEA1, MED26, MEI1, MEI4, MEIG1, MEIKIN, MEIOB, MEIOC, MEIOSIN, MEX3B, MFSD6L, MGAT4C, MGAT4D, MIP, MISFA, MLF1, MLLT10, MMD2, MMEL1, MMP20, MND1, MNS1, MOK, MORC1, MORC2, MORN2, MORN3, MORN5, MOS, MOV10L1, MPC1L, MPC2, MPP7, MRGBP, MRGPRG, MRO, MROH2A, MROH2B, MROH7, MROH8, MROH9, MS4A13, MS4A14, MS4A18, MS4A5, MS4A6E, MSANTD1, MSH4, MTFR2, MTNR1A, MTNR1B, MYCBPAP, MYG1, MYO1H, MYO3A, NAA11, NACA2, NANOG, NANOGNB, NANOGP8, NANOS2, NANOS3, NBPF3, NBPF4, NBPF6, NCAPH, NCBP2L, NDUFA13, NDUFAF7, NEBL, NEK10, NEK2, NEK4, NEK5, NEU3, NEUROG1, NEUROG2, NFKBIB, NKAPL, NKX1-1, NKX2-4, NKX2-8, NLRP11, NLRP14, NLRP2, NLRP4, NLRP7, NMBR, NME5, NME8, NMS, NMUR2, NOBOX, NODAL, NOL4, NOTO, NOX5, NOXRED1, NPAP1, NPIPB15, NPIPB6, NPIPB7, NPIPB8, NPIPB9, NPTX2, NR0B1, NR6A1, NRIP3, NSUN4, NSUN7, NT5C1B, NT5C1B-RDH14, NT5DC4, NUDT10, NUDT11, NUF2, NUP155, NUP188, NUP210L, NUPR2, NUTM1, NUTM2F, NUTM2G, NXF2, NXF3, NXT2, OAZ3, OBP2A, OBP2B, OCM2, ODAD1, ODAD2, ODAD4, ODF1, ODF2, ODF4, OIP5, OLAH, ONECUT3, OOEP, OOSP2, OPLAH, OPN5, OR10A4, OR10A7, OR10D3, OR10J1, OR11A1, OR11H6, OR13C3, OR13D1, OR13G1, OR14A16, OR14A2, OR14J1, OR14K1, OR1C1, OR1E1, OR1E2, OR1F1, OR1G1, OR1J2, OR1K1, OR1N1, OR2AK2, OR2C3, OR2F1, OR2F2, OR2H1, OR2H2, OR2J2, OR2J3, OR2K2, OR2L2, OR2T27, OR2W1, OR3A1, OR3A2, OR4A16, OR4D1, OR4D6, OR4F16, OR4F21, OR4F29, OR4F3, OR4K1, OR4M1, OR4M2, OR4N2, OR4N4, OR4Q3, OR51A7, OR51I1, OR51S1, OR52A1, OR52D1, OR52E2, OR52E5, OR52E6, OR52L1, OR52N2, OR56A1, OR56A3, OR5AC2, OR5B21, OR5D18, OR5H1, OR5H6, OR5M11, OR5M8, OR5V1, OR6A2, OR6B1, OR6B2, OR6B3, OR6C2, OR6F1, OR6M1, OR6P1, OR6T1, OR7D2, OR7D4, OR7E24, OR8B12, OR8B2, OR8B3, OR8D1, OR8D2, OR8G1, OR8G5, OR9A4, OR9Q2, ORC6, OSCP1, OTOA, OTOG, OTOP2, OTUB2, OTUD6A, OVCH1, OVOL3, OXCT2, P2RX3, PABPC3, PACRG, PAGE1, PAGE2, PAGE2B, PAGE3, PAGE5, PALM3, PANX3, PAOX, PAPOLB, PAQR3, PAQR9, PASD1, PASK, PAX4, PBK, PBX4, PCDHA1, PCDHA7, PCDHA9, PCP2, PCSK4, PCYT1B, PCYT2, PDCL2, PDE11A, PDE4A, PDHA2, PDILT, PDXDC1, PDXK, PDZD9, PFKFB4, PFN3, PFN4, PGBDF, PGK2, PHF24, PHF7, PHKG2, PHOSPHO1, PIAS2, PIERCE1, PIH1D2, PILRB, PIWIL1, PIWIL2, PIWIL3, PIWIL4, PJVK, PKD1L3, PKD2L2, PKDREJ, PKMYT1, PLAAT1, PLAAT5, PLAC8L1, PLCH1, PLCZ1, PLD6, PLEKHG4, PLK1, PLK4, PLPPR5, PLSCR2, PMFBP1, PMIS2, PNLDC1, PNMA5, PNMA6E, POC1A, POLR2D, POM121L12, POM121L2, POTEB, POTEB2, POTEB3, POTEC, POTED, POTEE, POTEF, POTEH, POTEI, POTEJ, POTEM, POU2AF2, POU4F2, POU5F2, PP2D1, PPEF1, PPM1E, PPM1G, PPM1J, PPP1R2B, PPP1R2C, PPP1R36, PPP1R42, PPP3R2, PPP4R3C, PPP4R4, PRAME, PRAMEF1, PRAMEF11, PRAMEF12, PRAMEF13, PRAMEF2, PRAMEF20, PRC1, PRDM14, PRDM7, PRDM9, PRKACG, PRKAR2A, PRM1, PRM2, PRM3, PRMT2IP, PRND, PROCA1, PROK1, PRPH, PRPS1L1, PRPS2, PRR19, PRR20A, PRR20B, PRR20C, PRR20D, PRR20E, PRR22, PRR23A, PRR23B, PRR23C, PRR23E, PRR29, PRR30, PRSS12, PRSS21, PRSS37, PRSS38, PRSS41, PRSS48, PRSS50, PRSS51, PRSS54, PRSS55, PRSS58, PRY, PRY2, PSAPL1, PSKH2, PSMA8, PSMC3IP, PSMG1, PSORS1C1, PTCH2, PTH2, PTPN20, PTTG1, PTX4, PXT1, PYDC2, QRICH2, RAB11FIP5, RAB41, RAD21L1, RAD51, RAD51AP2, RAD54L, RAD9B, RADIL, RAE1, RALGPS2, RANBP17, RASGEF1C, RBAK-RBAKDN, RBM44, RBM46, RBMXL2, RBMXL3, RBMY1A1, RBMY1B, RBMY1D, RBMY1E, RBMY1F, RBMY1J, RDM1, REC114, REDIC1, REEP1, REEP6, REXO5, RFPL3, RFPL4A, RFPL4AL1, RFPL4B, RFX2, RFX3, RFX4, RGPD1, RGPD2, RGPD3, RGPD4, RGPD8, RGS22, RGSL1, RHOXF1, RHOXF2, RHOXF2B, RIBC1, RIBC2, RIMBP3, RIMBP3B, RIMBP3C, RIMS4, RLN3, RMI2, RNASE11, RND2, RNF113B, RNF133, RNF138, RNF148, RNF151, RNF157, RNF17, RNF19B, RNF212B, RNF32, RNFT1, ROPN1, ROPN1B, ROPN1L, RPA4, RPGRIP1, RPL10L, RPL26L1, RPL39L, RPS4Y2, RSPH10B, RSPH10B2, RSPH14, RSPH6A, RSPH9, RTL9, RTP1, RTP2, RUVBL2, SAC3D1, SAGE1, SALL4, SAMD15, SAMD4A, SAP130, SAP25, SATL1, SAXO1, SAXO4, SAXO5, SAYSD1, SBNO1, SCAND3, SCGB2B2, SCN10A, SCP2D1, SDK2, SDR42E2, SEBOX, SEC14L4, SEL1L2, SELENOV, SENP1, SENP8, SEPTIN4, SERPINA5, SETD9, SETSIP, SFMBT1, SGO2, SH2D5, SH2D6, SH2D7, SH3GL3, SH3TC2, SHARPIN, SHC4, SHCBP1, SHCBP1L, SHOC1, SIGLECL1, SIMC1, SIRPD, SKA1, SKA3, SKOR2, SLC15A5, SLC1A6, SLC22A14, SLC22A16, SLC25A19, SLC25A2, SLC25A21, SLC25A31, SLC25A41, SLC25A52, SLC26A8, SLC2A14, SLC30A3, SLC35E4, SLC35G3, SLC35G4, SLC35G5, SLC35G6, SLC36A3, SLC44A5, SLC4A8, SLC52A3, SLC6A16, SLC7A4, SLC9B1, SLC9C1, SLC9C2, SLCO6A1, SLFNL1, SLX4, SMC1B, SMCO2, SMCP, SMIM2, SMIM21, SMIM23, SMIM9, SMKR1, SOCS7, SOFU1, SOHLH1, SOHLH2, SOX1, SOX11, SOX3, SOX30, SOX5, SP7, SPA17, SPAAR, SPACA1, SPACA3, SPACA4, SPACA5, SPACA5B, SPACA6, SPACA7, SPACA9, SPACDR, SPAG17, SPAG5, SPAG6, SPAG8, SPAM1, SPANXA1, SPANXA2, SPANXB1, SPANXC, SPANXD, SPANXN1, SPANXN2, SPANXN3, SPANXN4, SPANXN5, SPATA1, SPATA12, SPATA16, SPATA17, SPATA18, SPATA19, SPATA21, SPATA22, SPATA24, SPATA25, SPATA3, SPATA31A1, SPATA31A3, SPATA31A5, SPATA31A6, SPATA31A7, SPATA31D1, SPATA31D3, SPATA31D4, SPATA31E1, SPATA31F1, SPATA31F3, SPATA31G1, SPATA31H1, SPATA32, SPATA33, SPATA4, SPATA45, SPATA46, SPATA6, SPATA7, SPATA9, SPATC1, SPATS1, SPDL1, SPDYA, SPDYC, SPDYE1, SPDYE2, SPDYE2B, SPDYE3, SPDYE4, SPDYE5, SPDYE6, SPEF1, SPEM1, SPEM2, SPEM3, SPESP1, SPMAP1, SPMAP2, SPMAP2L, SPMIP10, SPMIP11, SPMIP2, SPMIP3, SPMIP4, SPMIP5, SPMIP6, SPMIP7, SPMIP8, SPMIP9, SPO11, SPPL2C, SPZ1, SRPK2, SRRM5, SRSF12, SRY, SSMEM1, SSTR3, SSU72L6, SSX1, SSX2, SSX2B, SSX2IP, SSX3, SSX4, SSX4B, SSX5, ST7L, STAG3, STAMBPL1, STARD6, STAT4, STIL, STK31, STK33, STK35, STK36, STK39, STKLD1, STPG1, STPG2, STPG3, STPG4, STRA8, SULT6B1, SUN3, SUN5, SURF2, SUSD3, SUV39H2, SWT1, SYCE1, SYCE1L, SYCE2, SYCE3, SYCP1, SYCP2, SYCP3, SYNGR4, SYT14, SYT16, TAAR2, TACC3, TAF1L, TAF5, TAF7L, TAFA3, TAS1R1, TAS2R1, TBATA, TBC1D21, TBC1D26, TBC1D28, TBC1D3, TBC1D3B, TBC1D3C, TBC1D3E, TBC1D3F, TBC1D3G, TBC1D3H, TBC1D3I, TBC1D3K, TBL2, TBPL1, TBX22, TCEAL5, TCEAL6, TCF24, TCFL5, TCL1B, TCP10L, TCP11, TCP11X2, TDRD1, TDRD10, TDRD12, TDRD15, TDRD5, TDRD6, TDRD9, TEDC2, TEKT1, TEKT2, TEKT3, TEKT4, TEKT5, TEKTIP1, TEKTL1, TENT5D, TERB1, TERB2, TERT, TESMIN, TEX101, TEX11, TEX12, TEX13A, TEX13B, TEX13C, TEX13D, TEX14, TEX15, TEX19, TEX22, TEX26, TEX28, TEX29, TEX30, TEX35, TEX36, TEX38, TEX44, TEX46, TEX47, TEX48, TEX50, TEX51, TEX52, TEX53, TEX54, TEX55, TFDP3, TGIF2LX, TGIF2LY, TGM7, THSD8, TIAM2, TIGD4, TIMD4, TKTL1, TKTL2, TLCD3B, TLE4, TLE7, TLK2, TMC7, TMCO2, TMCO5A, TMEM130, TMEM190, TMEM191B, TMEM191C, TMEM202, TMEM210, TMEM215, TMEM217, TMEM225, TMEM225B, TMEM229A, TMEM232, TMEM239, TMEM247, TMEM270, TMEM31, TMEM89, TMEM95, TMIGD3, TMPRSS12, TMPRSS7, TMPRSS9, TNFSF4, TNP1, TNP2, TOMM20L, TOMM34, TOP2A, TOPAZ1, TP53TG3, TP53TG3C, TP53TG3D, TP53TG3F, TP53TG5, TPBGL, TPD52L3, TPPP2, TPRX1, TPTE, TPTE2, TRAIP, TRIM17, TRIM36, TRIM37, TRIM39-RPP21, TRIM42, TRIM43, TRIM43B, TRIM49, TRIM49B, TRIM49C, TRIM6-TRIM34, TRIM60, TRIM61, TRIM69, TRIM71, TRIM75, TRIM77, TRIML1, TRIML2, TRIP13, TROAP, TRPC5OS, TRPC7, TSACC, TSBP1, TSGA10, TSGA10IP, TSGA13, TSKS, TSNAXIP1, TSPAN1, TSPAN16, TSPY1, TSPY10, TSPY2, TSPY3, TSPY4, TSPY8, TSPYL5, TSPYL6, TSSK1B, TSSK2, TSSK3, TSSK4, TSSK6, TTBK2, TTC12, TTC16, TTC21A, TTC23L, TTC29, TTC34, TTK, TTLL10, TTLL13, TTLL2, TTLL4, TTLL5, TTLL6, TTLL8, TTLL9, TUBA3C, TUBA3D, TUBA3E, TUBB4B, TUBB8, TUBB8B, TUBG1, TULP2, TXNDC2, TXNDC8, TXNRD3, TYSND1, UBE2L5, UBE2S, UBE2U, UBL4B, UBQLN3, UBQLNL, UBXN10, UGT3A2, ULBP1, ULBP3, UNC13C, UNC80, USP26, USP29, USP32, USP44, USP50, USP6, UTF1, UTS2R, VASH2, VCF1, VCX, VCX2, VCX3A, VCX3B, VCY, VCY1B, VN1R2, VN1R4, VRK3, VRTN, VSIG1, VWA3B, VWA5B1, WASF1, WBP2NL, WDR26, WDR53, WDR62, WDR64, WDR87, WDR88, WDR93, WDR97, WFDC10B, WFDC3, WFDC6, WNK3, WNT8A, XAGE1A, XAGE1B, XAGE5, XKR3, XKR9, XRCC2, YBEY, YBX1, YBX2, YPEL1, YY2, ZAN, ZAR1, ZAR1L, ZBBX, ZBTB20, ZBTB32, ZC2HC1B, ZC2HC1C, ZC3H11B, ZC3H11D, ZC3H14, ZCCHC13, ZCWPW1, ZDHHC19, ZDHHC23, ZFAND4, ZFHX2, ZFP42, ZFR2, ZIM3, ZMYND10, ZMYND12, ZMYND15, ZNF165, ZNF177, ZNF200, ZNF233, ZNF280B, ZNF385C, ZNF385D, ZNF473, ZNF474, ZNF479, ZNF487, ZNF534, ZNF541, ZNF560, ZNF578, ZNF648, ZNF677, ZNF679, ZNF683, ZNF695, ZNF705A, ZNF705B, ZNF705G, ZNF709, ZNF711, ZNF716, ZNF723, ZNF728, ZNF729, ZNF732, ZNF735, ZNF821, ZNF829, ZNF99, ZNRF4, ZPBP, ZPBP2, ZSCAN10, ZSCAN5A, ZSCAN5B, ZSCAN5C, ZSWIM2, ZWILCH, ZWINT, ZYG11A
